Paper: PMC9388745
Gene lists read by software from the paper's tables and supplementary files (Rummagene). Names were converted to human gene symbols, whatever the organism studied; row order is not kept.

Column: Table4.xlsx-significant_genes-Tag
Caption: Click here for additional data file
Genes (704): ZNF182 ING5 SLAIN2 RHEB IFI6 KRT86 FBF1 SMG5 PCGF1 LBHD1 TMEM139 PAAF1 CD302 PIK3AP1 CERK MC1R CLDN14 LYRM7 EME2 PALLD MTCL1 CNPY3 MACROD2 RAB22A PRLR TFB1M RSRP1 PTEN TCAP SLC17A5 KIAA0513 ITCH ZNF205 CAMLG CHD7 DTNA AIG1 SNRPG MESP1 C3orf52 RAB40C D2HGDH KIF12 TMEM45B MTDH CLMB BBOX1 ARHGAP44 LMBRD1 HOOK2 SSC4D DYNC1LI1 TZMP1 POLG2 CCDC24 LYG1 MAT1A SMOC1 CRELD2 TLCD2 TMEM164 UQCC2 CCNJ MAMLD1 RNF216 EMC3 CAB39 PTS PIGZ TFCP2L1 RAD17 PIDD1 ELL3 TSPOAP1 HCFC1R1 TRUB1 FAM156A MTSS2 SLC26A1 ABCA7 MISP SMIM26 MIDN UBE2D2 ZNF337 NPIPA9 ISOC1 CCDC126 FAM13A IRF2BP1 PXK HEXB RNF14 CCNE1 CANX LTB4R SLC30A5 CALML4 LTAP1 CHTF18 NPHP3 FAM107A ZNF880 HEXD PLLP RHPN1 LEMD2 SLC2A10 MMACHC TBC1D9 H4C11 CCDC152 ACTR8 AAMDC C21orf58 TCEA1 RAC3 SLC38A2 ST13 PCYT1A ETF1 UTP25 DTX4 ZNF444 UBE2K GRB14 NRTN SCN1B CPOX TEDC1 PAIP2 FAM133A PKLR ESYT1 WDR90 TFPI PF4V1 SELENOI UBE2B PPP1R1C RNF187 GFM2 GPC3 A4GALT TNPO3 APCS DUSP8 THOC6 SLC25A32 REEP3 MRPS27 BSDC1 ZMPSTE24 PDHB RAB12 FNIP1 DHCR24 GZF1 NPIPA8 COQ4 TTC7B SIAE GON7 ISCU MEF2D ASIC3 CLDN9 TTC14 TOLLIP PET100 CDX2 PI4K2A TMEM191C BAG3 DIAPH1 VCPIP1 TNIP1 PPP2R5A CDK7 POLR1F GTF3C3 LUC7L3 WDR83 IQSEC1 CERT1 HINT1 HEBP2 CERS6 NHERF2 PPIL2 CDC23 MROH7 HMGCR MCCC2 FAM89B HAO1 SYBU TMT1B INCA1 ITGAV TLE2 SCARA3 LMBR1 MAPK8 LMNTD2 ARFGEF1 SNRNP25 C1orf159 GOLGA8A UCN ANO6 NRM SLC40A1 CA2 C18orf32 RAB5B SMKR1 NPIPA7 TIMP3 HSD17B2 SUFU C6orf132 MAPK8IP3 NPIPB13 ISCA1 DMAC2L PLAAT3 TSSK3 SNTB1 ZMAT2 ZNF274 PCDH12 CDR2L REEP5 SLC4A2 SKIC3 HMGCS1 RUMY1 CLIP1 FUT1 DHX16 RAD18 CCDC14 NT5M WWC3 MTFR1 TRPC4AP SETD4 CEP164 MYO15B TSPAN10 FAM3C NPR2 NEK8 LCN12 SEC24D PHF20 TAF10 RAPGEFL1 STARD13 CENATAC RPS6KA2 SAYSD1 MAGEA1 DNASE1 HSPA9 TCEANC2 CIAO3 UBXN7 RSPH1 MBL2 ANKS3 ZMYND19 LAMB2 KREMEN2 ZNF839 IKZF5 IPO11 TMEM238 YWHAG NPIPB15 RUMY4 RB1CC1 SPATA33 LIPH NAA11 FBXW8 CDK5RAP3 PNRC1 GAL3ST1 CEMIP SIL1 SAPCD2 ENTPD2 SPIN3 CCER2 OTUD3 SWI5 FYTTD1 SAXO4 FKBP3 OPTN HS1BP3 ADSS1 PIGL GNA12 CHKB PAGR1 SCNN1A NAT2 ATP6V1A CTIF TRAPPC14 PAM16 TAF11 LARP1 EGFL7 BRICD5 LPA SLCO1B1 DNAJC4 SLC9B2 NOXA1 DCTN4 TIE1 BCL6B TSPY3 CCSER2 LARP4 ZNF76 GLB1 BMPR1A DPH3 TMEM167A UBLCP1 ADAMTSL5 DNASE1L3 TSPY8 VKORC1L1 MUC1 RHOV BCL2L13 KLC4 MZF1 SCARF1 DIRAS3 ANKRD40CL TBC1D3E POLI ZNF580 MBTPS2 GPR160 ZNF404 RPP14 SUPT7L PSMG4 TENT5A IPO7 MFSD1 INAFM1 NDUFS4 ZNF266 PRKRIP1 GSTO1 PCMTD1 SDHAF4 IFT140 CCDC17 JMJD4 SNX2 TMEM258 OTUD1 VCF2 JMY ALCAM TNS3 MYO18A SLPI POU5F1 MEA1 STIM1 TEAD3 EMC2 EIF2S3B ZNF692 FRS3 LY6G5B PER2 CHN2 PHAX TBC1D3D FOXN3 SREK1IP1 PEA15 ARL1 CAST CLDN7 S100A13 SIRT5 C12orf75 TBX6 PLAAT2 LRP1 ARMH1 HOMER3 RUFY2 PEX19 NDUFB1 TRIM23 SDCBP RRP15 GNG5 RPP21 SPINDOC PCED1A CAPN7 CTU1 SKIC2 NTN4 NPAS2 PHPT1 SP6 SNX18 AGPAT2 NCOA2 ANKRD46 TRPT1 CYP51A1 KCNK5 TRIM8 PRKAR2A TNFAIP2 BHMT2 CCHCR1 RING1 REEP6 FAM220A DCAF10 NPIPB12 FAM156B SRFBP1 FMO5 BAIAP2L2 CSAG2 TMEM268 PNMA6A UBE3C AKAP17A FBXO9 CLDN3 MTX3 IP6K2 MLPH POLM IKBKB NOS3 AGER ATAT1 VIRMA TAF1C VPS41 ZBED3 TOMM20 TMEM91 GLCCI1 EHF TAPBP MTPN CCDC68 FA2H KLF6 SURF4 PHF1 SAC3D1 MOGAT1 PRNP TBC1D5 TMEM11 GOLGA8B FOXJ1 NPIPB3 RNF186 TMA7 STPG3 NTHL1 ABHD16B BANF1 PNMT FAM47E ELMOD3 GDPD5 SLC15A2 GFOD1 MRPL41 AMIGO3 CAPN15 F8A3 RTBDN PEPD DUSP9 EFCAB13 FAM53A CCNL1 COPS4 APOO MSRB1 RASSF7 SCAMP1 TMEM161B ATF6 AVL9 CACUL1 OR2I1 FBXW11 PPP1R36 ACAP2 SNX15 CPNE3 EPHA10 LRRC46 TBC1D3K TM4SF20 DPH7 NDUFB10 KPNA7 TPP1 ATP6V0E1 FUT3 TRAPPC5 IL6ST ALG14 TSTD3P SLC25A37 RAB3IP CISD1 TRIM36 COL4A4 ZNF446 TSNAX ATP6V1C2 SEMA3B CCS CLRN3 NME3 TBC1D9B PIGQ UGT3A1 JCAD SLC2A4RG SERINC3 SLC16A14 SLC25A13 PEX7 GRTP1 CXCL3 PI3 RHOT2 TRIM10 CSGALNACT2 CYLD SPINK5 CDC14A FKBP2 SH3BGR ATP5MG VARS2 HSPA4 ARMC1 TIGD3 LPIN3 C20orf96 EXOC3L4 ACYP1 CAMKMT MTREX CD34 RAP1GDS1 SLK ROR1 NPIPB11 TMBIM6 RHBDD1 TBC1D3G PSKH1 ATXN10 EFHC1 CALU YME1L1 LUC7L MATCAP1 LIME1 GYS1 ROMO1 ZDHHC12 TYW1 NADK2 PPP1R16A MRE11 EOGT BLOC1S5 ZNF653 ARL8B UTP15 RNF215 OSBP ENOSF1 ACTMAP ZNF528 OFD1 SOCS1 NRGN CLBA1 C2orf68 ZNF223 HMBOX1 EIF4EBP2 VSNL1 GNA13 TLE6 ACE2 BLTP3B RXRB YIPF5 VAMP1 SLC6A13 ANTKMT UGT1A5 TSPY1 PAXX INTS4 YJEFN3 NAALAD2 VTN TMEM59 PDSS1 SAPCD1 MCRIP2 ALS2CL COXFA4L3 FADS3 SLX1B EPRS1 MMP25 TMEM191B RSKR DHX29 ZNF25 UBE2E2 OXR1 TMEM140 PAK2 GHITM RUFY1 MTCP1 ANXA13 IRAK2 PLEKHG6 MCOLN1 NCKAP1 BPNT2 DCAF4L2 EIF5A2 PAXBP1 GNG12 XRCC3 ALDH4A1 EPS8L2 CSTF3 CFAP44 OSBPL10 ATP6V1E2 SWAP70 WWP1 BCAT2 C2CD4B ARHGAP26 RAD52 STK36 CARD16 FAM229A TMEM248 RASL11A GEN1 ATP6V1C1 IFT80 GTF2H4 MISP3 CYP7B1 FUOM C11orf71 CITED4 AJM1 SBDS ZNF213 TK2 LYPD6B ZNF133 HLTF CEP131 NFATC2IP PROCA1 RASIP1 RHBDL2 CUL1

Column: Table2.xlsx-0_filter-Tag
Caption: Click here for additional data file
Genes (669): FTCD ACSL4 TBX2 C8A ST6GALNAC4 F13B SERPIND1 P3H4 CCL5 ADH1C MYBL2 HGD APOD ENO2 SH3BP1 CRYAB PLG SLC38A3 SLC38A1 FBLIM1 AMBP CDCA5 HPR IFI16 DUSP9 FGGY ATP8B2 CAT FAP MMUT IGSF23 KIFC1 LDHD GYS2 CD79A OGDHL FETUB SELENBP1 CYP3A5 MFSD2A VIM FMNL1 PLBD1 TRNP1 PLEKHO1 LAMB1 MTHFD2 CSF3R AADAC ABR CCL20 OLR1 EPCAM UGT2B7 ARL4C BCL2A1 SMARCD3 FXYD2 TRAF5 AGMO SERPINC1 IGLL5 FBLN1 PDGFRB FOXQ1 LYZ SERPINA4 OLFML2B SPP2 ACAT1 TIMP1 CFB ACSM2B CLSTN1 RCC2 TPPP3 CYP4F2 RGN IYD SERPINA11 DUSP2 ALDH6A1 DEF6 CD53 A1BG CCL16 THBS2 MARVELD1 HK2 GDPD3 MAPK13 MT1X TNFRSF4 SLC13A5 ETNK2 SAA4 CYB5A MASP2 PXMP2 PLCG1 FOXM1 CES2 CFHR3 BAK1 SLC51A TFR2 SPINT2 SERPINE2 SLC25A36 SLC2A3 UCP2 CTSC HAO1 UGT2B15 PCLAF AKR1B1 ALDH1A1 NUF2 IL2RG MID1IP1 DPYS MKI67 GRHPR HSD17B13 GHR ABCB1 MTTP ZNF532 AZGP1 CLIC1 SLC75A1 MSC GCGR UGT1A5 CDC20 TPX2 GTSF1 BDH1 NR1I2 CRIP1 ABCA6 PGC HMGCS2 AGXT QPCT PAGE4 BHMT CMBL CENPM GPNMB PHYH CFHR1 LTB COXFA4L2 CFHR5 FMO5 HMGA1 COL1A2 F11 SLC16A3 LGALS9 TOP2A ADH1A CYP39A1 MGP UGT1A4 HPX ZNF385A F2 LOX FABP5 CXCL8 CHD3 TRIM47 TACC3 GSDME IGF2BP3 TYRO3 PAPLN AGR2 ITIH1 AOX1 DGKA PCED1B GC ABAT PELI1 ITM2C CD74 EPHX1 MTHFD1 SPINDOC MFAP2 HAO2 ARG1 SPHK1 THRSP MYL6B PFKFB3 LIMD2 MBL2 OSGIN1 C4BPA TMEM51 MFGE8 ADH4 BEX2 TTYH3 S100P HAVCR2 SMOX SORD UGT1A8 WIPF1 CCDC88C SLCO1B3 APOF DKK1 FCER1G EHHADH GPC3 ZNF83 CENPO LIMK1 RGS10 MARCKSL1 CYP1A2 KIF2C AP1M2 UGT1A6 PLXDC1 BUB1B ALOX5 NT5DC2 SLAMF7 DAO S100A11 LGALS1 PLA2G7 ADH6 CYP8B1 COL5A1 CDO1 HSD17B6 BPIFB2 SLC2A2 NTS SLC1A2 FNDC5 LPCAT1 HTRA3 NCK2 PLK1 SLCO1B1 FMO3 PODXL2 FGB GRAMD1A COTL1 BTG2 S100A4 TF PNMA3 PGLYRP2 GSTM1 HJV TROAP AURKB WSB1 GBP5 ISYNA1 FXYD1 ARHGDIB PCK1 LSP1 RAC2 PCK2 GSTP1 DMGDH VEGFB GBP7 PKM SERPING1 IFIT1 TMEM44 APOC1 CYP2D6 ITPR3 HAPLN3 RBP4 CPB2 SH3BGRL3 GPT HJURP CD248 ARHGEF17 CXCL1 LILRB4 FGR TTC36 FDCSP KLKB1 PTTG1 COL1A1 ACP5 SULT1C2 UPK3A LST1 S100A9 TEAD2 UGT2B4 ETNPPL DBNDD2 CMTM7 TMC6 UGT1A1 OSBPL3 SERPINA7 CD52 KNG1 CYP2B6 AKR1D1 C6 HRG CYP4F3 SAP25 EMP3 SH2D2A PRODH2 CYP4A22 POSTN TTPA LXN ABCC1 SRD5A2 CD37 NAGS KRT19 ACTA2 SOAT2 AKR1C4 SELENOM PON1 COL5A2 SLC22A1 SFN PAFAH1B3 MMP12 CDKN3 AHSG ACOT12 ALDOB CAPG ZNF331 UBE2C BAAT CCN2 JAG1 PHF19 RNASE4 CTH PDE7A ITGAX VCAN BIRC5 PRAME APOA5 PEMT ASNS MARCKS CKAP4 MAT1A PRAP1 PLAU RBP5 TGFB1 CFH CD14 SHMT1 CYP2A7 TMEM176B RARRES2 RGS1 SLC22A7 F9 TMEM243 CES3 SLC6A6 AQP9 BMF FMOD HSPB8 FABP1 CRYL1 SERPINA6 SPI1 CMTM3 SULF1 CXCR4 TRIP13 ACSM5 CYP1A1 TYROBP GREM2 SEC14L2 CYP3A4 DTX3 BBOX1 MMP11 ITIH3 FMO4 EPB41L1 NRM EVA1B COL3A1 PLEKHB1 UCHL1 PYCR1 SRC DERL3 SLC1A5 MCAM SELENOP UGT1A7 ASPDH ANKRD13D ACSM2A DIO1 PNMA1 MDK SLC17A4 GABBR1 TM4SF4 LGALS2 FKBP10 ADAMDEC1 MGST1 TMEM132A MMP2 APOA4 NREP HDAC7 RENBP ATP1B3 CYTIP PAGE1 STMN1 PGF PIPOX UGT1A10 CFHR4 CRYAA PSRC1 TRPM8 APOC3 ABCG8 PTP4A3 XDH LECT2 CYP4A11 ACSS1 SERPINI1 COXFA4L3 CPN2 PTGDS LEAP2 UAP1L1 CD7 GPR35 TPM4 UPB1 CDCA7 BCKDHB TRIM31 C8B APOH ACSL1 H2AX G6PD USH1C NECAB2 GBA3 SLC10A1 SPINT1 AKR7A3 PLPP2 JCHAIN PDLIM7 MICAL1 YBX3 CD48 COL6A3 CCDC80 AASS SULT2A1 EGLN3 ALDH2 ABCB4 AFP ANXA1 DCXR PLAUR HSD17B2 FBP1 CYP2C9 REEP6 SOCS3 RTP3 HPD LAPTM5 S100A6 NDN CORO1A CPS1 GEM NFATC4 GPLD1 LAIR1 THY1 PFN2 ADH1B TPM2 PARVG PPM1M IFI27L2 ACSM1 TUBB6 CADM1 APOC2 SLC27A2 ALB DNAJA4 PLEKHG2 RGS2 ALDH1L1 SPATC1L AKR7L PHLDB1 CCDC152 RASSF3 GLIPR2 COL4A2 PGRMC1 ANG SLC28A1 BLVRA EPS8L3 KNTC1 LHFPL2 MX2 GPX7 OTC LPCAT4 CYP4F11 TMSB10 ARMCX6 RAB3IL1 GPR183 SEL1L3 UGT1A9 LY96 TREM2 HSPA1B FXYD5 PAH ARHGAP4 CYBA LARP6 AFM CD24 C3 IFI30 PLP2 PFKFB1 RAB34 CD44 AEBP1 QSOX1 NOTCH3 NRSN2 MMP14 CCL19 DMKN CST1 ANGPTL3 ITIH4 CYP27A1 CXCL13 RIDA COL6A2 LPAR2 SLAMF8 FAXDC2 C4BPB EFHD1 ANXA10 TNFRSF21 CCNB1 OSMR AR SLC47A1 SLC29A4 ARHGEF2 CYP2J2 SERPINH1 PMP22 BEX1 ASF1B DHRS2 SOD3 F12 TDO2 ABCB11 C8G BCHE UGT2B10 CTHRC1 IMPDH1 CD2 HSD11B1 MZB1 RDH16 DBN1 GLYAT MMP9 PITX1 CDCA3 IGFBP2 CYP2A6 DDR1 WFDC2 GPC4 C12orf75 APOC4 SLC27A5 ALDH8A1 APCS TMED3 GNMT TAT CYP2E1 DPYSL3 SHBG KCTD17 MOGAT2 TNFRSF25 HP IGF2BP1 TTR CYP2C8 HLF CYP7A1 FGA IL18BP GLYATL1 CFHR2 TTC39A ACAA2 IER3 CA12 PON3 HSPA6 GSTA1 UGT1A3 NQO1 GGT1 ANXA13 SOX4 FGG
